Paper: PMC12160916
Gene lists read by software from the paper's tables and supplementary files (Rummagene). Names were converted to human gene symbols, whatever the organism studied; row order is not kept.

Column: ijbsv21p3689s1.pdf-0-Unnamed_0
Genes (20): HNRNPK, HNRNPC, CSTF2T, TAF15, LIN28A, MOV10, UPF1, IGF2BP1, FUS, CNBP, IGF2BP2, NUMA1, FBL, HNRNPA1, EIF4A3, NOP58, ELAVL1, FMR1, RBFOX2, PRPF8

Column: ijbsv21p3689s1.pdf-1-RANGAP1
Genes (5): RBM5, RBM10, ZNF184, U2AF2, SRSF1
